Paper: PMC13798581
Gene lists read by software from the paper's tables and supplementary files (Rummagene). Names were converted to human gene symbols, whatever the organism studied; row order is not kept.

Column: v1.xml-Table_1-Identified_protein
Genes (31): SNX9 YWHAQ HSPH1 DNAJA3 PFN2 YWHAH USP9X DNAJA1 STRAP GRB2 YWHAB SH3GL1 EEF2 PPP2R1A PDE6D SLC25A11 YWHAG YWHAE PKM TXNDC5 TIMM50 DNAJC10 EIF4A1 PPP2CB INPP5E BCKDK SLC25A13 HSPA4 PPP2R2A YWHAZ SLC25A12
